Paper: PMC9325591
Gene lists read by software from the paper's tables and supplementary files (Rummagene). Names were converted to human gene symbols, whatever the organism studied; row order is not kept.

Column: JO2022-6768139.nxml--Gene
Caption: identified through univariate, LASSO, and multivariate analyses. Their roles in PRAD are summarized in **Table 1**  Roles of the 25 genes used in the prognosis signatureABCA2ABCB6ABCB9ACAP3ACIN1ACOX2ACRBPACYP1ADAM11ADAMTS2ADAP1ADAP2ABCC5ADCK2ADH5ADRA1DAGAP2AGAP3AGRNAHRRAIFM1AK5AKAP7AKR1C3ALDH1A2
Genes (25): ABCA2 ABCB6 ABCB9 ABCC5 ACAP3 ACIN1 ACOX2 ACRBP ACYP1 ADAM11 ADAMTS2 ADAP1 ADAP2 ADCK2 ADH5 ADRA1D AGAP2 AGAP3 AGRN AHRR AIFM1 AK5 AKAP7 AKR1C3 ALDH1A2
